Gene lists read by software from the paper's tables and supplementary files (Rummagene). Names were converted to human gene symbols, whatever the organism studied; row order is not kept.

Genes (24): SP7 ICAM1 ITGA3 COL3A1 COL1A2 COL14A1 BGN COL10A1 RUNX2 DLX5 ITGB1 ITGA1 FN1 PHEX SOX9 BGLAP COL15A1 COL5A1 ITGA2 COL1A1 SPP1 ALPL VCAM1 CDH11
Column: 12951_2021_Article_1024.nxml--Unnamed_1
Caption: We examined the expression of four genes, DLX5, RUNX**2**  Gene expressions of BM-MSCs in comparison to AD-MSCs cultured on LOG for either 7 or 21 daysSymbolFold changeDLX5RUNX2SOX9SP7ALPLBGLAPPHEXSPP1BGNCOL1A1COL1A2COL3A1COL5A1COL10A1COL14A1COL15A1FN1CDH11ICAM1ITGA1ITGA2ITGA3ITGB1VCAM1

Paper: PMC8459567
